Paper: PMC12493987 (part 2 of 2)
Source: Rummagene, which extracts columns of genes from supplementary tables. Genes are given as human symbols even where the study used another organism, and not in the table's order.

Column: OncolRes-33-62250-s002.xlsx-Supplementary_Table_16-Unnamed_9
Genes (1238): A2M, A4GALT, AAMDC, ABRACL, ACAP1, ACKR3, ACOT7, ACOT9, ACSL4, ACTA2, ACTB, ACTN1, ACTN4, ACTR3, ACVRL1, ADAM28, ADAMTS1, ADCYAP1, ADD1, ADD3, ADH5, ADI1, ADIRF, ADRB2, ADRM1, AEBP1, AGR2, AHNAK, AHR, AKAP12, AKAP13, AKIRIN1, AKR7A3, ALDH1A1, ALDH2, ALG13, ALG5, ALOX5AP, AMD1, ANKRD10, ANKRD12, ANKRD28, ANXA1, ANXA10, ANXA2, ANXA4, ANXA5, ANXA6, AOPEP, AP2M1, AP2S1, APBB1IP, APLP2, APOD, APP, ARF3, ARF5, ARF6, ARGLU1, ARHGAP15, ARHGAP18, ARHGAP29, ARHGAP9, ARHGDIA, ARHGDIB, ARHGEF1, ARID4B, ARID5A, ARID5B, ARL2, ARL3, ARL4A, ARL4C, ARL5B, ARL6IP5, ARMCX3, ARPC1A, ARPC1B, ARPC2, ARPP19, ARRDC3, ASAH1, ATF3, ATOX1, ATP1A1, ATP1B3, ATP2B1, ATP5IF1, ATP5MC1, ATP5ME, ATP5MJ, ATP5MK, ATP6AP2, ATRAID, AXL, AZGP1, B2M, B4GALT3, B4GALT5, BAD, BANF1, BANK1, BAZ1A, BCAS2, BCL2A1, BCLAF1, BDH2, BEX3, BGN, BHLHE40, BIN2, BIRC3, BLVRB, BMP4, BNIP3L, BRD2, BRI3, BRK1, BSG, BST2, BTG1, BTG2, BTG3, BUB3, BZW1, C11orf96, C12orf75, C1QTNF3, C1R, C1S, C1orf21, C9orf78, CA2, CALB2, CALCOCO2, CALD1, CALM1, CALM3, CALU, CAP1, CAPG, CAPN2, CAPNS1, CAPZA1, CAPZB, CARD16, CARHSP1, CASP1, CAV1, CAV2, CAVIN1, CAVIN2, CAVIN3, CBR1, CCDC50, CCDC59, CCDC80, CCL2, CCL4, CCL5, CCN1, CCN2, CCND3, CCNDBP1, CCNH, CCPG1, CD151, CD19, CD2, CD247, CD27, CD320, CD34, CD36, CD37, CD38, CD3D, CD3E, CD3G, CD40, CD44, CD48, CD52, CD53, CD55, CD59, CD6, CD63, CD68, CD69, CD7, CD74, CD79A, CD79B, CD81, CD82, CD83, CD8A, CD8B, CD9, CD96, CD99, CDC123, CDC37, CDC42EP3, CDC42SE2, CDC50A, CDIPT, CDKN1A, CDKN1B, CEBPB, CEBPD, CELF2, CFAP20, CFD, CFDP1, CFH, CFL1, CFLAR, CHCHD10, CHD2, CHLSN, CHMP1B, CHMP2A, CHMP3, CHMP5, CHP1, CISD1, CITED2, CKB, CKLF, CLDN18, CLDN5, CLDND1, CLEC11A, CLEC14A, CLEC2B, CLEC2D, CLECL1, CLIC1, CLIC4, CLK1, CLTA, CLTB, CLU, CMC2, CMTM6, CNIH4, CNN3, CNOT6L, CNRIP1, COA3, COL1A1, COL1A2, COL3A1, COL4A1, COL6A1, COL6A2, COL6A3, COMMD3, COMT, CORO1A, COTL1, COX16, COX5B, COX6C, COX7A1, COX8A, CPA3, CPE, CPM, CPQ, CREG1, CRELD2, CREM, CRIM1, CRIP1, CRIP2, CRISPLD2, CRTAP, CRYAB, CSF1, CSNK1A1, CSNK1D, CSRNP1, CST3, CST7, CSTB, CTNNA1, CTNNAL1, CTNNB1, CTNNBL1, CTSB, CTSC, CTSD, CTSF, CTSG, CTSH, CTSK, CTSL, CTSS, CTSW, CUEDC2, CXCL12, CXCL17, CXCL2, CXCR4, CYB5A, CYB5R3, CYBA, CYBRD1, CYGB, CYRIB, CYSTM1, CYTIP, CZIB, DAB2, DCN, DCTN6, DDAH2, DDIT4, DDT, DDX18, DDX21, DDX24, DDX3X, DDX5, DECR1, DEDD2, DEK, DERL3, DHRS3, DHX36, DLC1, DNAJA1, DNAJA2, DNAJB1, DNAJB4, DNAJB6, DNAJB9, DNAJC1, DNAJC4, DOK2, DPP7, DPT, DPYSL2, DRAM2, DST, DSTN, DUSP1, DUSP10, DUSP2, DUSP4, DUSP5, DUSP6, DYNC1I2, DYNLL1, DYNLT1, DYNLT3, EAF2, EBF1, ECHS1, ECM1, EEF1B2, EFEMP1, EFEMP2, EGR1, EID1, EIF1AY, EIF1B, EIF2AK2, ELF1, ELF3, ELL2, ELN, ELOB, EMB, EMC2, EMD, EML4, EMP1, EMP2, EMP3, ENG, ENO1, EPAS1, EPB41L2, EPC1, EPCAM, EPHX1, ERH, ESAM, ESD, ETF1, ETS1, ETS2, EVI2A, EVI2B, EVL, EWSR1, EZR, FABP5, FAM133B, FAM177A1, FAM3B, FAM3C, FBLN1, FBLN2, FBLN5, FBN1, FCER1G, FCGR2B, FCGRT, FCMR, FCRLA, FEZ2, FGFR1OP2, FGL2, FHL1, FKBP10, FKBP11, FKBP1A, FKBP2, FKBP7, FLNA, FLOT1, FLYWCH2, FMNL1, FN1, FNBP1, FNTA, FOS, FOSB, FOSL2, FOXP1, FSTL1, FTH1, FTL, FUCA2, FUS, FXYD1, FXYD3, FXYD5, FYB1, FYN, G3BP2, GABARAPL1, GABARAPL2, GADD45B, GAPDH, GAS6, GATA2, GBP1, GBP2, GCSAML, GEM, GFUS, GHRL, GIMAP4, GINM1, GLIPR1, GLIPR2, GLMP, GLT8D2, GLUD1, GLUL, GMFG, GNAI2, GNG11, GNG2, GNG7, GNL3, GPBP1, GPNMB, GPR171, GPR183, GPR65, GPSM3, GPX1, GPX3, GPX4, GRHPR, GRK5, GRN, GSN, GSPT1, GSTK1, GSTM3, GSTO1, GSTP1, GTF2B, GTF2H5, GTF2I, GULP1, GYPC, GZMA, GZMB, GZMH, GZMM, H1-2, H2AJ, H2BC12, H3-3B, HBB, HBP1, HCFC1R1, HCLS1, HCST, HDC, HEBP1, HERPUD1, HERPUD2, HES1, HEXA, HEXB, HIF1A, HIGD1A, HINT1, HLA-A, HLA-B, HLA-C, HLA-DMA, HLA-DMB, HLA-DOB, HLA-DPA1, HLA-DPB1, HLA-DQA1, HLA-DQA2, HLA-DQB1, HLA-DRA, HLA-DRB1, HLA-DRB5, HLA-E, HLA-F, HM13, HMGB2, HMGN3, HNMT, HNRNPDL, HNRNPH1, HNRNPUL1, HOPX, HP1BP3, HPGD, HPGDS, HSBP1, HSD17B11, HSD17B12, HSP90AA1, HSP90B1, HSPA1A, HSPA1B, HSPA5, HSPA8, HSPB1, HSPG2, HSPH1, HTATSF1, HTRA1, HYAL2, HYI, ICAM1, ICAM3, ICOS, ID1, ID2, ID3, IDI1, IDS, IER2, IER3, IFI16, IFI27, IFI27L2, IFI6, IFITM1, IFITM2, IFITM3, IFNG, IFRD1, IFT57, IGFBP2, IGFBP4, IGFBP5, IGFBP6, IGFBP7, IGLL5, IL16, IL2RB, IL2RG, IL32, IL33R, IL6ST, IL7R, ILK, IMPDH2, IRF1, IRF2BP2, IRF8, ISCA1, ISG15, ISG20, ISLR, ITGB1, ITGB1BP1, ITGB2, ITM2A, ITM2B, ITM2C, IVNS1ABP, JAK1, JAM2, JAML, JCHAIN, JMJD1C, JMJD6, JOSD2, JPT1, JUN, JUNB, JUND, KCNE2, KDELR1, KDELR2, KDM6B, KIF5B, KIT, KLF10, KLF2, KLF4, KLF6, KLF9, KLRB1, KMT2E, KPNA2, KRT18, KRT19, KRT8, LAG3, LAMA4, LAMP1, LAMP2, LAMTOR2, LAP3, LAPTM4A, LAPTM5, LAT, LCK, LCN2, LCP1, LDHA, LDHB, LDLRAD4, LEO1, LEPROT, LEPROTL1, LGALS1, LGALS3, LGALS3BP, LHFPL6, LIMA1, LIMD2, LIPF, LITAF, LMAN1, LMNA, LPCAT2, LPP, LRRFIP1, LSP1, LTB, LTBP4, LTC4S, LUM, LY6E, LY9, LY96, LYN, LYZ, MAFB, MAFF, MANF, MAOB, MAP1LC3B, MAPK1IP1L, MAPK3, MAPRE1, MARCKS, MATR3, MBNL1, MCL1, MEF2C, MFAP4, MFGE8, MFSD1, MGAT1, MGAT4A, MGLL, MGP, MGST1, MGST2, MGST3, MICOS10, MLF1, MLF2, MMP2, MOB1A, MPC2, MPHOSPH8, MRPL16, MS4A1, MSN, MT1E, MT1F, MT1G, MT1M, MT1X, MT2A, MTDH, MVB12A, MVP, MXRA8, MYADM, MYC, MYDGF, MYH9, MYL12A, MYL12B, MYL6B, MYL9, MZB1, N4BP2L2, NAA38, NAMPT, NAP1L1, NBL1, NCF1, NCOA7, NCOR1, NDN, NDRG1, NDUFA12, NDUFB2, NDUFC1, NDUFC2, NDUFS5, NDUFV2, NEDD9, NENF, NEU1, NFIA, NFIB, NFIC, NFKBIA, NFKBIZ, NGLY1, NHERF2, NIPSNAP2, NKG7, NME3, NME4, NNMT, NOP53, NOP58, NPC2, NPDC1, NPTN, NQO1, NR1H2, NR3C1, NR4A1, NR4A2, NSD3, NSMCE1, NSMCE3, NTAN1, NUCB1, NUCKS1, NUPR1, OAF, OAT, OAZ2, ODC1, ODF2L, OFD1, OLFML3, OPTN, ORAI2, OS9, OSER1, OSTF1, P2RY10, PABPC4, PAIP2, PAK1, PAM, PARP8, PARVB, PAXX, PBXIP1, PCBD1, PCOLCE, PDCD1, PDCD4, PDCL3, PDE4B, PDE4D, PDIA2, PDIA4, PDIA6, PDK4, PDLIM1, PDLIM2, PDLIM3, PDLIM5, PDLIM7, PEA15, PELI1, PEPD, PER1, PFDN1, PFKFB3, PFN1, PGA3, PGA4, PGA5, PGAM1, PGC, PGK1, PGRMC1, PHACTR1, PHF1, PHF14, PHLDA1, PHPT1, PIGR, PIK3IP1, PIK3R1, PIM2, PIP4K2A, PKIG, PKM, PLAAT3, PLAAT4, PLAC9, PLAT, PLAUR, PLD3, PLIN2, PLK3, PLPP1, PLPP3, PLPP5, PLS3, PLSCR1, PLTP, PLVAP, PMAIP1, PMP22, PNISR, PNKD, PNN, PNRC1, POLD4, POLR1F, POMP, POU2AF1, POU2F2, PPDPF, PPIC, PPIG, PPP1CB, PPP1R15A, PPP1R2, PPP2CA, PPP2R5C, PPT1, PRCP, PRDX2, PRDX4, PRDX5, PRF1, PRKAR1A, PRKCH, PRNP, PROCR, PRPF38B, PRRC2C, PRSS23, PSAP, PSCA, PSMA4, PSMA7, PSMB5, PSMB9, PSME1, PTEN, PTGER4, PTGS2, PTMA, PTMS, PTN, PTP4A1, PTPN22, PTPRC, PTPRCAP, PTTG1IP, PYURF, QSOX1, RAB11A, RAB13, RAB18, RAB2A, RAB30, RAB32, RAB34, RAB5C, RAB5IF, RAB7A, RAC1, RAC2, RAMP2, RAP1A, RAP1B, RARRES2, RASGEF1B, RASSF5, RBM25, RBM39, RBM8A, RBMS1, RBMX, RBP1, RBPJ, RBX1, RCN1, RCSD1, RDX, REG1A, REL, RENBP, REXO2, RGCC, RGS1, RGS10, RGS13, RGS2, RHBDD2, RHEX, RHOA, RHOC, RHOG, RHOH, RILPL2, RIN2, RNASE1, RND3, RNF11, RNF114, RNF125, RNF13, RNF130, RNF149, RNF19A, RNH1, RORA, RPL18A, RPLP0, RPLP2, RPN2, RPS10, RPS19, RPS27, RPS29, RPSA, RRAGA, RRAS, RSRC2, RSRP1, RSU1, RTL8C, RTN4, RUBCNL, RUNX3, S100A10, S100A11, S100A13, S100A16, S100A4, S100A6, S100P, SAMSN1, SARAF, SAT1, SATB1, SCAF11, SCARB2, SCOC, SCP2, SCPEP1, SDC2, SDCBP, SDF2L1, SDHB, SEC11C, SEL1L3, SELENOK, SELENOM, SELENOP, SELENOS, SELENOW, SERPINB6, SERPINB9, SERPINF1, SERPING1, SERPINH1, SERTAD1, SF1, SFPQ, SGCE, SGK1, SH2D2A, SH3BGRL3, SH3BP5, SH3GLB1, SH3KBP1, SIK1, SIRAL2, SKAP1, SKIC8, SKIL, SLA, SLAMF7, SLBP, SLC18A2, SLC25A37, SLC2A3, SLC38A1, SLC38A2, SLC39A1, SLC3A2, SLC66A3, SLC7A5, SLIRP, SMAP2, SMARCB1, SMCHD1, SMIM14, SMIM22, SMIM24, SMYD3, SNCG, SNRPB, SNX2, SNX3, SOCS3, SOD1, SOD2, SOD3, SON, SOX4, SP100, SPAG4, SPARC, SPARCL1, SPATS2L, SPCS1, SPCS2, SPCS3, SPINK1, SPINT2, SPNS1, SPOCK2, SPON2, SPRY1, SPTBN1, SPTSSA, SREK1IP1, SRGN, SRI, SRP14, SRRM2, SRSF2, SRSF5, SRSF7, SS18L2, SSBP4, SSR3, SSR4, STARD10, STAT3, STAT4, STING1, STK17A, STK17B, STK4, STMN1, STOM, STX4, SUN1, SURF4, SVOPL, SYAP1, SYNGR2, SYPL1, SYTL3, TACC1, TAGAP, TALDO1, TAPBP, TAX1BP3, TBC1D10C, TBCB, TCEAL4, TCEAL8, TCEAL9, TCF25, TCF4, TCIM, TENT5A, TENT5C, TERF2IP, TFF1, TFF2, TFPI, TGFB1, TGFB1I1, TGFBI, TGFBR2, THBS1, THOC7, THY1, THYN1, TIGIT, TIMMDC1, TIMP1, TIMP2, TIMP3, TLE5, TM4SF1, TMEM107, TMEM123, TMEM126B, TMEM14C, TMEM156, TMEM176A, TMEM176B, TMEM243, TMEM50A, TMEM98, TMSB10, TMSB4X, TNF, TNFAIP3, TNFRSF17, TNFRSF1A, TNFRSF1B, TNFSF10, TNRC6B, TOB1, TPD52, TPI1, TPM1, TPM2, TPM4, TPSAB1, TRA2A, TRA2B, TRABD, TRAM1, TRIB1, TSC22D1, TSC22D3, TSEN34, TSPAN4, TSPAN8, TSPO, TSPYL1, TSPYL2, TTC39C, TUBA1A, TUBA1B, TUBA4A, TUBB, TUBB6, TXN, TXNDC11, TXNDC15, TXNDC17, TXNIP, TYMP, TYROBP, UBB, UBC, UBE2J1, UBE2N, UBE2R2, UBE2S, UCP2, UQCRQ, VAMP2, VAMP5, VAMP8, VAT1, VCAN, VIM, VKORC1, VOPP1, VPREB3, VPS26A, VPS29, VPS37B, VSIG2, VWA5A, WARS1, WDR33, WDR74, WIPF1, WSB1, WTAP, XBP1, XCL2, YBX3, YPEL5, YWHAH, YWHAZ, ZAP70, ZBTB16, ZBTB20, ZC3HAV1, ZFAND5, ZFP36, ZFP36L1, ZFP36L2, ZFYVE21, ZNF331, ZNHIT1, ZYX

Column: OncolRes-33-62250-s002.xlsx-Supplementary_Table_17-Unnamed_9
Genes (2272): A2M, A4GALT, AAMDC, ABCA1, ABCA8, ABCF2, ABHD5, ABI2, ABI3, ABI3BP, ABL2, ABRACL, ACAA1, ACAP1, ACBD6, ACOT9, ACP5, ACSL3, ACTA2, ACTB, ACTG1, ACTN1, ACTN4, ACTR10, ACTR2, ACTR3, ACVRL1, ADA2, ADAM28, ADAM9, ADAMDEC1, ADAMTS1, ADAMTS4, ADGRA2, ADGRL2, ADH1B, ADH5, ADI1, ADIRF, ADISSP, ADM, AEBP1, AGPAT2, AGR2, AGR3, AGT, AGTRAP, AHCYL1, AHR, AIF1, AK2, AK3, AKAP12, AKAP13, AKIP1, AKR1A1, AKR1B1, AKR1B10, AKR1C3, AKR7A2, AKR7A3, AKT1S1, ALDH1A1, ALDH1A3, ALDH2, ALDH7A1, ALDOA, ALG13, ALG5, ALOX5AP, AMD1, ANAPC13, ANGPTL2, ANKH, ANKRD10, ANKRD12, ANKRD28, ANKRD37, ANP32A, ANTXR1, ANTXR2, ANXA1, ANXA10, ANXA11, ANXA2, ANXA3, ANXA4, ANXA5, AOC3, AOPEP, AP1S1, AP1S2, AP2A1, AP2M1, AP2S1, APEX1, APH1B, APLP2, APOC1, APOD, APOE, APOL1, APP, ARF3, ARF5, ARF6, ARFRP1, ARHGAP1, ARHGAP18, ARHGAP24, ARHGAP9, ARHGDIB, ARHGEF1, ARID4B, ARID5A, ARID5B, ARL1, ARL14, ARL16, ARL2, ARL3, ARL4A, ARL4C, ARL5B, ARL6IP5, ARL8B, ARLN, ARMC10, ARMCX1, ARPC1A, ARPC1B, ARPC2, ARPC3, ARPC4, ARPC5, ARRB2, ARRDC3, ARSA, ASAH1, ASAP1, ASL, ASPH, ASPN, ATF3, ATF5, ATG3, ATOX1, ATP13A3, ATP1B1, ATP1B3, ATP2A2, ATP2B1, ATP5F1B, ATP5F1C, ATP5F1D, ATP5IF1, ATP5MC1, ATP5MC3, ATP5ME, ATP5MF, ATP5MJ, ATP5MK, ATP5PB, ATP5PD, ATP5PF, ATP5PO, ATP6AP1, ATP6AP2, ATP6V0B, ATP6V0D1, ATP6V1B2, ATP6V1E1, ATP6V1F, ATRAID, AURKAIP1, AXL, AZI2, B2M, BACE2, BAD, BAG3, BAIAP2, BANF1, BANK1, BARX1, BASP1, BAX, BAZ1A, BAZ2B, BBIP1, BCAP29, BCKDK, BCL2A1, BCL3, BCL7C, BCLAF1, BDH2, BEX3, BEX4, BGN, BHLHE40, BICC1, BID, BIK, BLOC1S1, BLVRA, BLVRB, BMERB1, BMP1, BMP2, BMP4, BMPR2, BNIP3, BNIP3L, BOD1, BOLA3, BPGM, BPNT2, BRD2, BRI3, BRK1, BSG, BST2, BTG1, BTG2, C11orf96, C12orf57, C12orf75, C19orf33, C1QA, C1QB, C1QC, C1R, C1S, C1orf122, C1orf162, C1orf21, C1orf54, C2, C2orf76, C3, C5AR1, C5orf15, C8orf33, C9orf78, CA2, CACYBP, CALCOCO2, CALD1, CALHM6, CALM3, CALU, CAMK1, CAMTA1, CANX, CAP1, CAPG, CAPN2, CAPNS1, CAPZA2, CAPZB, CARD16, CARD19, CARHSP1, CASP1, CAT, CAV1, CAV2, CAVIN1, CAVIN3, CBR1, CBX1, CBX6, CCDC102B, CCDC124, CCDC159, CCDC25, CCDC3, CCDC71L, CCDC80, CCDC85B, CCL11, CCL2, CCL3, CCL4, CCL5, CCN1, CCN2, CCNB1IP1, CCND2, CCNH, CCNL1, CCPG1, CCR7, CCRL2, CCS, CD14, CD151, CD19, CD2, CD247, CD248, CD27, CD300A, CD302, CD320, CD37, CD38, CD3D, CD3E, CD3G, CD4, CD40, CD44, CD48, CD52, CD53, CD55, CD58, CD59, CD6, CD63, CD68, CD69, CD7, CD74, CD79A, CD79B, CD81, CD83, CD86, CD8A, CD9, CD96, CD99, CDC42BPA, CDC42EP1, CDC42EP5, CDC42SE2, CDC50A, CDH11, CDK4, CDKN1A, CDKN1C, CEBPB, CEBPD, CEBPZOS, CELF2, CERCAM, CERS2, CETN2, CFAP36, CFAP97, CFD, CFDP1, CFH, CFI, CFL2, CFLAR, CHCHD1, CHCHD10, CHCHD5, CHD9, CHID1, CHLSN, CHMP1B, CHMP2A, CHMP2B, CHMP3, CHMP4B, CHMP5, CHP1, CHPF, CHSY1, CIAO2A, CIBAR1, CIMAP1B, CINP, CISD1, CISD3, CITED2, CKAP4, CKLF, CKS2, CLDN18, CLDN3, CLDN4, CLDN7, CLEC10A, CLEC11A, CLEC2B, CLEC4A, CLEC7A, CLIC1, CLIC2, CLIC4, CLIP1, CLK1, CLN5, CLSTN1, CLTA, CLTB, CMAS, CMIP, CMTM6, CNDP2, CNN3, CNOT12, CNOT6L, CNP, CNPY3, CNPY4, CNRIP1, CNTN4, COA3, COA4, COA5, COG4, COL12A1, COL14A1, COL15A1, COL18A1, COL1A1, COL1A2, COL3A1, COL4A1, COL4A2, COL4A5, COL5A1, COL5A2, COL6A1, COL6A2, COL6A3, COL8A1, COMMD3, COMMD4, COMT, COMTD1, COPRS, COPS6, COPS7A, CORO1A, CORO1B, CORO1C, COTL1, COX5A, COX5B, COX6A1, COX6B1, COX6C, COX7A1, COX7A2, COX7A2L, COX7B, COX7C, COX8A, COXFA4, COXFA4L3, CPD, CPNE3, CPQ, CPVL, CREB3, CREB3L2, CREB5, CREG1, CRELD1, CRELD2, CREM, CRIM1, CRIP1, CRIP2, CRISPLD2, CRTAP, CRYAB, CSF1, CSF1R, CSF2RA, CSGALNACT2, CSNK1E, CSRP1, CSRP2, CST3, CST7, CSTA, CSTB, CTBP2, CTHRC1, CTNNA1, CTNNAL1, CTNNB1, CTSA, CTSB, CTSC, CTSD, CTSE, CTSF, CTSH, CTSK, CTSL, CTSO, CTSS, CTSZ, CTTN, CUEDC2, CUTC, CUX1, CXCL1, CXCL12, CXCL14, CXCL16, CXCL2, CXCL3, CXCL8, CXCR4, CYB5A, CYB5R3, CYBA, CYBB, CYBRD1, CYC1, CYGB, CYP27A1, CYRIA, CYRIB, CYSTM1, CYTIP, CZIB, DAAM1, DAB2, DAP, DAPK3, DARS1, DBI, DBNL, DCN, DCTD, DCTN1, DCTN2, DDAH2, DDR2, DDRGK1, DDX1, DDX17, DDX24, DDX3X, DDX5, DECR1, DEF8, DEK, DENND2B, DEPP1, DERA, DERL1, DERL3, DHRS3, DHRS4L2, DHRSX, DIAPH2, DIO2, DKK3, DLC1, DLGAP4, DMAC1, DNAJA1, DNAJB1, DNAJB12, DNAJB4, DNAJB9, DNAJC10, DNAJC15, DNASE1L3, DNASE2, DNPH1, DNTTIP1, DPM2, DPM3, DPP7, DPT, DPYSL2, DPYSL3, DRAM2, DRG1, DST, DSTN, DTD1, DTWD1, DTX3, DUSP1, DUSP14, DUSP2, DUSP23, DUSP4, DUSP5, DUSP6, DYNC1H1, DYNC1I2, DYNC1LI2, DYNLL1, DYNLT1, DYRK3, EBPL, ECE1, ECHDC2, ECHS1, ECI1, ECM1, ECM2, EDIL3, EDNRB, EEA1, EEF1B2, EFCC1, EFEMP1, EFEMP2, EFHC1, EFHD2, EGR1, EGR3, EHD2, EHMT1, EI24, EID1, EIF1, EIF1AY, EIF2D, EIF4E2, EIF4EBP1, EIF4G3, EIF5B, ELF1, ELF3, ELK3, ELL, ELN, ELOB, ELOVL5, EMC2, EMID1, EMILIN1, EML4, EMP1, EMP2, EMP3, ENC1, ENG, ENO1, ENTPD1, EPAS1, EPB41L2, EPC1, EPCAM, EPHX1, EPN2, EPS8, EPSTI1, ERF, ERLEC1, ERRFI1, ESD, ETFA, ETFB, ETFRF1, ETHE1, ETS2, ETV3, EVA1B, EVI2A, EVI2B, EVL, EXOSC8, EXT1, EZR, F10, F2R, F3, FAAP20, FABP5, FADS1, FAIM, FAM107B, FAM114A1, FAM120AOS, FAM133B, FAM162A, FAM174A, FAM177A1, FAM20C, FAM3B, FAM3C, FAM43A, FAM50A, FAM89B, FAP, FARP1, FAS, FBH1, FBLIM1, FBLN1, FBLN5, FBN1, FBP1, FBXO32, FBXW5, FCER1G, FCGR2A, FCGRT, FCRL5, FDFT1, FERMT2, FERMT3, FEZ1, FEZ2, FGF7, FGFR1, FGL2, FHL1, FHL2, FHL3, FIBIN, FILIP1, FILIP1L, FKBP10, FKBP11, FKBP1A, FKBP2, FKBP7, FKBP9, FLNA, FLOT1, FLYWCH2, FMNL1, FMO3, FMOD, FN1, FNBP1, FNDC3B, FNTA, FOS, FOSB, FOSL1, FOXF1, FPGS, FPR3, FRA10AC1, FRMD6, FRZB, FSCN1, FSTL1, FSTL3, FTH1, FTL, FUCA2, FUOM, FUS, FXYD1, FXYD3, FXYD5, FXYD6, FYB1, FYN, G0S2, G3BP2, GAA, GABARAPL1, GABARAPL2, GADD45A, GADD45B, GADD45G, GALK1, GALNT11, GAMT, GANAB, GAPDH, GAS2L1, GAS6, GASK1B, GBGT1, GBP1, GCA, GCC2, GCLM, GCSH, GDI2, GEM, GFUS, GGCT, GGT5, GIMAP7, GINM1, GK, GLA, GLB1, GLIPR1, GLIPR2, GLRX3, GLRX5, GLT8D1, GLT8D2, GLUD1, GLUL, GMDS, GMFG, GNA13, GNA15, GNAI1, GNAI2, GNAQ, GNB1, GNG11, GNG12, GNG2, GNG5, GNG7, GOLIM4, GOLM2, GOPC, GOSR1, GOT2, GPAA1, GPBP1, GPC6, GPNMB, GPR137, GPR137B, GPR183, GPRC5A, GPSM3, GPX1, GPX2, GPX3, GPX4, GPX7, GPX8, GRB2, GRHPR, GRINA, GRK5, GRN, GSN, GSPT1, GSS, GSTM3, GSTO1, GSTP1, GSTT1, GTF2H5, GTF2I, GTPBP6, GUCY1A1, GULP1, GYPC, GZMA, GZMM, H1-0, H1-2, H2AJ, H2BC12, H4C3, HAAO, HACD3, HACD4, HADHB, HAPLN3, HAPSTR1, HAS2, HCFC1R1, HCK, HCLS1, HCST, HDAC1, HDAC2, HDAC7, HDLBP, HEBP1, HEBP2, HEG1, HERPUD1, HES1, HES4, HEXA, HEXB, HGS, HIGD1A, HIKESHI, HINT2, HIPK2, HLA-A, HLA-B, HLA-C, HLA-DMA, HLA-DMB, HLA-DPA1, HLA-DPB1, HLA-DQA1, HLA-DQA2, HLA-DQB1, HLA-DRA, HLA-DRB1, HLA-DRB5, HLA-E, HLA-F, HM13, HMGA1, HMGCS1, HMGN3, HMOX1, HNMT, HNRNPA0, HNRNPH1, HNRNPUL1, HNRNPUL2, HOXA5, HOXB2, HRAS, HSBP1, HSBP1L1, HSCB, HSD11B1, HSD17B12, HSD17B2, HSP90B1, HSPA1A, HSPA1B, HSPA5, HSPB1, HSPB2, HSPB8, HSPE1, HSPG2, HSPH1, HTATIP2, HTRA1, HTRA2, HTRA3, HYAL2, HYI, IAH1, ICAM1, ICAM2, ICAM3, ICMT, ICOS, ID1, ID2, ID3, ID4, IDH2, IDH3G, IDI1, IDS, IER3, IFI27, IFI27L2, IFI30, IFI35, IFITM1, IFITM2, IFITM3, IFNAR2, IFNGR1, IFNGR2, IFRD1, IFT22, IFT25, IFT27, IFT43, IFT57, IGFBP2, IGFBP3, IGFBP4, IGFBP5, IGFBP6, IGFBP7, IGLL5, IGSF6, IKBIP, IL13RA1, IL15RA, IL17RC, IL18, IL1B, IL1R1, IL2RB, IL2RG, IL32, IL34, IL4I1, IL6ST, IL7R, ILK, IMP3, INAFM1, ING1, INHBA, INPP1, INSIG1, INTS11, IRF2BP2, IRF8, ISCA1, ISG15, ISG20, ISLR, ISOC2, ISYNA1, ITGA1, ITGA5, ITGAV, ITGB1, ITGB1BP1, ITGB2, ITGB5, ITM2A, ITM2B, ITM2C, ITPA, ITPRIPL2, IVNS1ABP, JAGN1, JAK1, JAM2, JAM3, JAML, JCHAIN, JKAMP, JMJD8, JOSD2, JPT1, JSRP1, JUN, JUNB, KANK2, KATNA1, KCNS3, KDELR1, KDELR2, KDELR3, KHDRBS3, KIFC3, KITLG, KLC1, KLF10, KLF13, KLF2, KLF4, KLF6, KLF9, KLHL21, KLRB1, KMT2E, KPNA3, KRT18, KRT19, KRT7, KRT8, KRTCAP2, KRTCAP3, KTN1, KXD1, KYNU, LACTB, LAIR1, LAMA4, LAMB1, LAMB2, LAMC1, LAMP1, LAMP2, LAMTOR1, LAMTOR2, LAMTOR4, LAP3, LAPTM4A, LAPTM4B, LAPTM5, LARP6, LASP1, LAT, LAT2, LCK, LCN2, LCP1, LDHA, LDHB, LDLR, LDLRAD4, LEPROT, LEPROTL1, LGALS1, LGALS2, LGALS3, LGALS3BP, LGALS4, LGALS9, LGMN, LHFPL2, LHFPL6, LILRB4, LIMA1, LIMD2, LIMS1, LIPA, LITAF, LMAN1, LMCD1, LMNA, LMO4, LOX, LOXL1, LOXL2, LPP, LPXN, LRP1, LRRC32, LRRFIP1, LRRFIP2, LRRN4CL, LSAMP, LSM4, LSM6, LSP1, LST1, LTB, LTBP1, LTBP2, LTBP3, LTBP4, LTBR, LUM, LXN, LY6E, LY86, LY9, LY96, LYN, LYZ, M6PR, MACF1, MACROH2A1, MAFB, MAFF, MAFG, MAFK, MAGED1, MAGED2, MAGEF1, MAL2, MAN1A1, MAN1A2, MAN1B1, MAN2A1, MANBAL, MANF, MAP1B, MAP1LC3A, MAP2K1, MAP3K20, MAP3K8, MAP4, MAP7D1, MAPK1IP1L, MAPK3, MAPKAP1, MARCKS, MARCKSL1, MATN2, MBD2, MBNL1, MBNL2, MCL1, MCTS1, MDH2, MDK, MEA1, MEDAG, MEF2C, MEF2D, MEI1, METTL26, MFAP2, MFAP4, MFGE8, MFSD1, MFSD12, MGAT1, MGAT4A, MGLL, MGP, MGST1, MGST2, MGST3, MICALL2, MICOS10, MIDN, MIEN1, MIMS2, MINDY2, MISP, MKKS, MLF1, MLXIP, MMP14, MMP19, MMP2, MMP23B, MMP9, MNAT1, MNDA, MOB1A, MOCS2, MORN2, MPC2, MPEG1, MPG, MPHOSPH6, MPLKIP, MPP1, MPRIP, MPST, MPV17, MPZL1, MRC2, MRFAP1, MRPL11, MRPL12, MRPL13, MRPL14, MRPL17, MRPL21, MRPL23, MRPL24, MRPL27, MRPL34, MRPL36, MRPL4, MRPL40, MRPL42, MRPL52, MRPL53, MRPS12, MRPS14, MRPS21, MRPS25, MRPS34, MRPS35, MS4A1, MS4A4A, MS4A6A, MS4A7, MSC, MSN, MSRB2, MSRB3, MT1E, MT1G, MT1X, MT2A, MTCH1, MTCH2, MTHFD2, MTIF3, MTMR14, MTMR2, MTRF1L, MTX2, MUC1, MUC12, MVB12A, MVP, MXD1, MXRA5, MXRA7, MXRA8, MYADM, MYC, MYDGF, MYG1, MYH9, MYL12A, MYL6B, MYL9, MYLIP, MYLK, MYO1C, MYO1F, MYO6, MYO9B, MYOF, MZB1, NAA10, NAA20, NAA38, NAAA, NAALADL1, NABP2, NAGK, NAMPT, NAP1L1, NAPRT, NASP, NBL1, NCF1, NCF2, NCF4, NCKAP1, NCOA4, NCOA7, NDN, NDRG1, NDRG2, NDUFA1, NDUFA12, NDUFA8, NDUFAB1, NDUFAF2, NDUFAF3, NDUFB1, NDUFB10, NDUFB2, NDUFB3, NDUFB4, NDUFB5, NDUFB6, NDUFB7, NDUFB9, NDUFC1, NDUFC2, NDUFS2, NDUFS3, NDUFS4, NDUFS5, NDUFS6, NDUFS7, NDUFS8, NDUFV1, NECTIN2, NEDD8, NEGR1, NENF, NEO1, NEU1, NEXN, NF1, NFATC2, NFE2L2, NFIA, NFIB, NFIC, NFIL3, NFKB1, NFKBIA, NFKBIE, NFKBIZ, NHERF2, NID1, NINJ1, NKG7, NME1, NME3, NME4, NME7, NMRAL1, NNMT, NOAZFP, NOP10, NOP53, NOP56, NOTCH3, NPC2, NPDC1, NPTN, NQO1, NQO2, NR1H2, NR2F1, NR2F2, NR3C1, NR4A1, NR4A2, NR4A3, NRP2, NSD3, NSRP1, NT5C, NT5C3B, NTAN1, NTPCR, NUCB1, NUCB2, NUCKS1, NUCLEOLIN, NUDT1, NUDT3, NUDT9, NUMA1, NUPR1, NXN, OAF, OAZ2, OCIAD2, ODC1, OLA1, OLFML1, OLFML3, OPTN, OSTF1, P2RX4, P3H4, P4HA1, P4HA2, P4HB, PA2G4, PABPC1, PAIP1, PAIP2, PAK1, PALLD, PAM, PAPOLA, PAPPA, PARL, PARVA, PARVB, PARVG, PAXX, PBX1, PBX3, PBXIP1, PCBD1, PCDH17, PCDH18, PCGF2, PCOLCE, PDAP1, PDCD4, PDCD5, PDCL3, PDE1A, PDE4B, PDGFD, PDGFRA, PDGFRB, PDIA4, PDIA5, PDIA6, PDK4, PDLIM1, PDLIM2, PDLIM3, PDLIM4, PDLIM5, PDLIM7, PDPN, PDZD11, PDZK1IP1, PEA15, PEBP1, PEDS1, PELI1, PELO, PEPD, PERP, PEX2, PFDN6, PFKL, PFKM, PFN1, PFN2, PGD, PGF, PGK1, PGLS, PGM1, PGRMC1, PGRMC2, PHACTR2, PHB1, PHC2, PHF1, PHF14, PHGR1, PHLDA1, PHLDA2, PHLDA3, PHLDB1, PHPT1, PHYH, PICALM, PID1, PIGC, PIGK, PIGR, PIGT, PIK3IP1, PIK3R1, PIM1, PIM2, PIN1, PIP4P2, PITX1, PJA2, PKIG, PKM, PKP3, PLA2G12A, PLA2G7, PLAAT4, PLAC8, PLAC9, PLAT, PLAU, PLAUR, PLBD1, PLD3, PLD4, PLEK, PLEKHA1, PLEKHA4, PLEKHA5, PLEKHO1, PLGRKT, PLIN3, PLK2, PLK3, PLOD1, PLOD2, PLOD3, PLPP1, PLPP3, PLPP5, PLS3, PLSCR1, PLTP, PLXDC1, PLXDC2, PMEPA1, PML, PMM1, PMP22, PNISR, PNKD, PNRC1, PODN, POGLUT3, POLR2G, POLR2H, POLR2I, POMP, POSTN, POU2AF1, PPA1, PPA2, PPCS, PPDPF, PPFIBP1, PPIA, PPIB, PPIC, PPIF, PPIL4, PPP1CB, PPP1R14A, PPP1R15A, PPP1R16A, PPP1R18, PPP1R2, PPP2CB, PPP2R1A, PPP2R5C, PPP3CA, PPT1, PRAF2, PRCP, PRDM1, PRDX1, PRDX2, PRDX3, PRDX4, PRDX5, PRELID1, PRKAR2B, PRKCH, PRKG1, PRNP, PROCR, PROS1, PRPF38B, PRR13, PRR16, PRRC2B, PRRC2C, PRRX2, PRSS23, PRSS3, PRXL2A, PSAP, PSCA, PSMA3, PSMA4, PSMB2, PSMB5, PSMC2, PSMD12, PSMD4, PSME2, PSMG4, PTEN, PTGDS, PTGER2, PTGER4, PTGES, PTGES2, PTGR1, PTGS1, PTGS2, PTK2, PTK7, PTMS, PTN, PTOV1, PTPA, PTPN12, PTPN22, PTPN6, PTPRA, PTPRC, PTPRCAP, PTPRE, PTPRK, PTRHD1, PTS, PTTG1IP, PURA, PXDN, PYCARD, QKI, QSOX1, R3HCC1, RAB10, RAB11A, RAB11FIP1, RAB13, RAB1B, RAB20, RAB25, RAB30, RAB31, RAB32, RAB34, RAB4A, RAB5A, RAB5B, RAB5C, RAB7A, RABAC1, RABEP1, RAC1, RAC2, RAI14, RAI2, RALA, RALB, RALBP1, RAMP2, RAP1A, RARRES1, RARRES2, RASSF5, RB1, RBCK1, RBFA, RBFOX2, RBM17, RBM25, RBM39, RBM47, RBMS1, RBMS3, RBP1, RBP5, RBPMS, RBX1, RCAN2, RCN1, RCN2, RCN3, RDH10, RDX, REEP3, REL, RELB, REV3L, REXO2, RFLNB, RFTN1, RGCC, RGL2, RGS1, RGS10, RGS19, RGS2, RGS3, RGS5, RHBDD2, RHOA, RHOB, RHOBTB3, RHOC, RHOF, RHOG, RHOH, RILPL2, RIN2, RING1, RIPK2, RIPOR1, RNASE6, RNASET2, RND3, RNF11, RNF125, RNF13, RNF130, RNF145, RNF149, RNF19A, RNF24, RNH1, RNPEP, ROBO1, ROMO1, RORA, RPL26L1, RPLP2, RPS19, RPS27, RPS27L, RPS29, RPS4Y1, RRAD, RRAS, RRBP1, RSU1, RTL8A, RTL8C, RTN4, RUNX1, RUNX3, RUSC1, S100A10, S100A11, S100A13, S100A14, S100A16, S100A4, S100A6, S100A9, S100P, SAMD11, SAMD4A, SAMHD1, SAMSN1, SAR1A, SARAF, SAT1, SATB1, SAV1, SBDS, SCARB2, SCG5, SCNM1, SCOC, SCP2, SCPEP1, SCRN2, SCYL1, SDC2, SDC4, SDCBP, SDCBP2, SDF2L1, SDF4, SDHB, SDHD, SDS, SDSL, SEC11A, SEC11C, SEC22C, SEC24D, SEC31A, SEC61A1, SEL1L3, SELENBP1, SELENOH, SELENOK, SELENOM, SELENOP, SELENOS, SELENOT, SELENOW, SERF2, SERGEF, SERINC2, SERPINA1, SERPINB1, SERPINB6, SERPINB9, SERPINE1, SERPINE2, SERPINF1, SERPING1, SERPINH1, SERTAD1, SERTAD3, SESTD1, SF1, SF3B1, SFN, SGCB, SGCD, SGCE, SGIP1, SGK1, SH2B3, SH2D2A, SH3BGRL, SH3BGRL3, SH3BP5, SH3PXD2A, SH3PXD2B, SH3YL1, SHC1, SHISA5, SIGMAR1, SIL1, SKAP2, SKIL, SLA, SLAMF7, SLC25A1, SLC25A11, SLC25A3, SLC25A36, SLC25A37, SLC25A5, SLC2A3, SLC31A2, SLC35B2, SLC35H1, SLC38A1, SLC38A2, SLC39A1, SLC39A13, SLC39A4, SLC39A6, SLC39A7, SLC3A2, SLC43A2, SLC66A3, SLC75A1, SLC7A5, SLC7A7, SLC9D1, SLIRP, SLPI, SMAD7, SMAP2, SMARCA2, SMARCA4, SMCHD1, SMCO4, SMIM14, SMIM15, SMIM19, SMIM22, SMIM24, SMIM29, SMIM30, SMIM7, SMPD1, SMS, SMTN, SNAI2, SNAP23, SNAPC1, SNTB2, SNX10, SNX2, SNX3, SNX5, SNX6, SOCS2, SOCS3, SOD1, SOD2, SOD3, SON, SORBS3, SOX4, SPAG4, SPAG9, SPARC, SPARCL1, SPATC1L, SPATS2L, SPCS1, SPCS2, SPCS3, SPG21, SPHK1, SPI1, SPINK1, SPINT2, SPNS1, SPOCK2, SPON2, SPPL3, SPRED1, SPRY1, SPRY2, SPSB1, SPTBN1, SPTSSA, SQOR, SQSTM1, SREK1IP1, SRGN, SRI, SRP9, SRPRB, SRPX, SRPX2, SRSF2, SRSF5, SRSF7, SS18L2, SSBP1, SSBP2, SSBP3, SSBP4, SSPN, SSR3, SSR4, SSRP1, ST3GAL4, ST6GALNAC6, STARD10, STAT1, STAT2, STAT3, STAT4, STING1, STK17A, STK17B, STK24, STK25, STK4, STMN3, STOM, STOML2, STT3A, STX11, STX12, STX4, STX7, STX8, STXBP2, SUCLG1, SUCLG2, SULF1, SULT1C2, SUMO3, SVBP, SVIL, SVIP, SWI5, SYAP1, SYDE1, SYNE1, SYNGR2, SYTL3, TACSTD2, TADA3, TAF7, TAGAP, TAGLN, TALDO1, TAP1, TAPBP, TATDN1, TAX1BP3, TBCB, TBL1XR1, TBXAS1, TCAF1, TCEAL1, TCEAL3, TCEAL4, TCEAL7, TCEAL8, TCEAL9, TCF21, TCF4, TCIM, TCIRG1, TCTN1, TEAD4, TENT5A, TENT5C, TERF2IP, TESC, TEX264, TFF1, TFF2, TFF3, TFG, TFPI, TFPI2, TFPT, TGFB1, TGFB1I1, TGFBI, TGFBR2, TGM2, THBS1, THEMIS2, THOC7, THY1, THYN1, TIGIT, TIMM13, TIMM8B, TIMM9, TIMMDC1, TIMP1, TIMP2, TIMP3, TKT, TLE5, TLN1, TM2D1, TM4SF1, TM9SF3, TMA16, TMC5, TMED1, TMED10, TMED3, TMEM100, TMEM101, TMEM106B, TMEM106C, TMEM109, TMEM119, TMEM141, TMEM147, TMEM14A, TMEM14C, TMEM176A, TMEM176B, TMEM204, TMEM205, TMEM219, TMEM222, TMEM230, TMEM242, TMEM243, TMEM45A, TMEM47, TMEM50A, TMEM51, TMEM54, TMEM59, TMEM87A, TMEM9, TMEM98, TMSB10, TMSB4X, TMT1A, TMX2, TNFAIP2, TNFAIP3, TNFAIP6, TNFAIP8, TNFRSF10B, TNFRSF12A, TNFRSF17, TNFRSF1A, TNFRSF1B, TNFSF10, TNFSF12, TNFSF13B, TNS2, TNXB, TOR1A, TOR3A, TP53I13, TP53RK, TPBG, TPD52, TPI1, TPM1, TPM2, TPM4, TPP1, TPRA1, TPST1, TRABD, TRAF7, TRAT1, TRIB1, TRIM47, TRIP6, TRMT2A, TRPA1, TSC22D1, TSC22D2, TSC22D3, TSEN34, TSG101, TSHZ2, TSPAN1, TSPAN13, TSPAN3, TSPAN33, TSPAN4, TSPAN6, TSPAN8, TSPAN9, TSPO, TSPYL2, TSTD1, TTYH3, TUBA1A, TUBA1C, TUBA4A, TUBB, TUBB2A, TUBB4B, TUBB6, TUG1, TUSC3, TWF2, TWSG1, TXN, TXNDC11, TXNDC15, TXNDC17, TYMP, TYROBP, TYW3, UACA, UBA1, UBAP1, UBE2B, UBE2D1, UBE2E1, UBE2E2, UBE2E3, UBE2F, UBE2G2, UBE2J1, UBE2Q2, UBE2R2, UBE2S, UBXN2A, UCK2, UCP2, UGCG, UGDH, UNC50, UPF2, UPF3A, UPP1, UQCC3, UQCR10, UQCRC1, UQCRC2, UQCRH, UQCRQ, URM1, UROD, USP22, VAMP2, VAMP3, VAMP5, VAMP8, VASN, VASP, VAT1, VCAM1, VCAN, VCF2, VCL, VDAC1, VDAC3, VEGFA, VEZF1, VGLL4, VIM, VKORC1, VMA21, VOPP1, VPREB3, VPS26B, VPS29, VPS36, VPS37A, VPS37B, VSIG2, VWA1, WARS1, WASHC3, WASL, WDR1, WDR13, WDR26, WDR74, WFDC1, WIPF1, WIPI1, WLS, WNT2B, WNT5A, WSB1, WTAP, WWTR1, XBP1, YAP1, YBX3, YES1, YIF1A, YIF1B, YIPF3, YPEL5, YWHAE, YWHAG, YWHAH, ZBED11, ZBTB20, ZBTB21, ZC3HAV1, ZCCHC24, ZCRB1, ZDHHC4, ZEB1, ZFAND5, ZFHX3, ZFP36, ZFP36L1, ZFP36L2, ZFTRAF1, ZFYVE21, ZNF106, ZNF267, ZNF280D, ZNF32, ZNF331, ZNF428, ZNF451, ZNF503, ZNF511, ZNF580, ZNF593, ZNF688, ZNF703, ZNHIT1, ZRANB2, ZSWIM6, ZYX
